Paper: PMC9072004
Source: Rummagene, which extracts columns of genes from supplementary tables. Genes are given as human symbols even where the study used another organism, and not in the table's order.

Column: RA-009-C9RA06243B.nxml--Unnamed_0
Caption: synthesized ILs were determined in several representative solvents at room temperature. As summarized in **Table 2**  Solubility of ILs in various organic solventsaIL1IL2IL3IL4IL5IL6IL7IL8
Genes (8): CXCL8, IL1A, IL2, IL3, IL4, IL5, IL6, IL7
